Paper: PMC8695555
Gene lists read by software from the paper's tables and supplementary files (Rummagene). Names were converted to human gene symbols, whatever the organism studied; row order is not kept.

Column: DataSheet_2.docx-3-Name
Caption: from January 2012 to December 2019. Clinic-pathologic data of ccRCC patients were reported in **Supplementary Table 1**  Click here for additional data file
Genes (13): CCL5 CEMP1 CSF2 CXCL2 CXCL8 FGL1 GDF15 IL6 MMP7 NLRP1 PPIA TLR4 TNFRSF11B
